Paper: PMC12072649
Gene lists read by software from the paper's tables and supplementary files (Rummagene). Names were converted to human gene symbols, whatever the organism studied; row order is not kept.

Column: ijms-26-04453.nxml-Table_A1-Gene
Genes (5): TMEM175 BCKDK DGKQ GBA1 GAK

Column: ijms-26-04453.nxml-Table_A2-Gene
Genes (5): MAPT SNCA RIT2 PRKN STX1B

Column: ijms-26-04453.nxml-Table_A3-Gene
Genes (5): LRRK2 APOE FYN BST1 GPNMB

Column: ijms-26-04453.nxml-Table_A4-Gene
Genes (5): PIK3CA KANSL1 DYRK1A NUCKS1 SETD1A

Column: ijms-26-04453.nxml-Table_A5-Gene
Genes (5): CCT3 WWOX CRLS1 MCCC1 PMVK
